Source: Rummagene, which extracts columns of genes from supplementary tables. Genes are given as human symbols even where the study used another organism, and not in the table's order.

Genes (20): ABCC5, BCAT2, CISD1, CISD2, CLTRN, COMMD10, ENO1, G6PD, HCAR1, IDH2, LIFR, METTL14, MT1G, RB1CC1, RETREG1, SPARC, TEAD2, TMBIM4, TP53, UBA1
Column: JCTH-11-207.nxml--Targets
Caption: ferroptosis. In addition, other molecular targets that regulate ferroptosis in HCC have been described. **Table 2**  Molecular targets of ferroptosis in hepatocellular carcinomaRbNRF2MT-1GABCC5UBA1S1RYAP/TAZmiR-23a-3pFAM134BLIFRSPARCCISD2CIARSmiR-214GABPB1-AS1circIL4Rcirc0097009TEAD2P53G6PDRB1CC1ENO1CISD1IDH2HCAR1BCAT2CLTRNCOMMD10IFN-γTGF-β1METTL14

Paper: PMC9647096
